Gene lists read by software from the paper's tables and supplementary files (Rummagene). Names were converted to human gene symbols, whatever the organism studied; row order is not kept.

Genes (6): ATP5PF F2 F3 F5 F8 F9
Column: 41598_2025_Article_32857.nxml-Table_2-F0

Paper: PMC12830388
